Paper: PMC3210905
Source: Rummagene, which extracts columns of genes from supplementary tables. Genes are given as human symbols even where the study used another organism, and not in the table's order.

Column: v1.xml-Table_5-Cytokine_chemokine
Genes (5): CCL2, CCL5, IL18, IL6, VEGFA
